Source: Rummagene, which extracts columns of genes from supplementary tables. Genes are given as human symbols even where the study used another organism, and not in the table's order.

Genes (8): COL24A1, FTMT, HLA-DQB1, MYO1D, PSD3, RIOK2, SLC29A4, TBC1D8
Column: main.nxml--Locus
Caption: outcome, which met a less stringent, pre-specified sub-genome-wide threshold of interest (p < 10−5) (**Table 2**)  Loci attaining sub-genome-wide significance (p < 10−5) in association with TBI outcome in European ancestry meta-analysis (n = 4710)COL24A1TBC1D8AC126121.3LINC01206RIOK2FTMTAC008695.1, RAPGEF6BLOC1S5-TXNDC5HLA-DQB1AL357507.1SLC29A4PSD3MYO1D

Genes (11): CD109, COL24A1, FHIT, FTMT, HLA-DQB1, MYO1D, PSD3, RAPGEF6, RIOK2, SLC29A4, TBC1D8
Column: mmc1.docx-2-Nearest_gene

Genes (14): ARPP21, BICDL2, BLOC1S4, CNTN5, FHIT, GRM4, HACE1, HLA-DQB1, PARP11, RBFOX1, SLC24A2, SOX4, STON1-GTF2A1L, TBC1D8
Column: mmc1.docx-3-Locus

Genes (27): ABCB1, ABCC8, ACE, ADORA1, ANKK1, APOE, AQP4, BCL2, BDNF, CACNA1A, COMT, DRD2, FCN2, HTR2A, IL1A, IL1B, IL1RN, IL6, MBL2, NGB, NOS3, OPRM1, PARP1, PPP3CC, TGFB1, TNF, TP53
Column: mmc1.docx-4-Gene_name

Genes (7): BHLHE40, COL24A1, EIF4G1, FHIT, MBL2, PIGH, PSD3
Column: mmc1.docx-5-Nearest_gene

Genes (31): AKR1E2, ANAPC4, BLVRA, CCDC32, CDK5R1, CEP78, DDX11, DDX50, DNAH5, DOC2A, DSTN, DTD2, DUS3L, ESYT3, LOXL2, MLF2, MTG2, NUP188, PKN3, PSMD11, QRICH2, RAD51, RAD52, RIOK1, RIOK2, RUNDC3B, TBX6, TNFAIP6, TOX4, TRIM5, YPEL3
Column: mmc1.docx-6-Gene_name

Genes (33): AKR1E2, ANAPC4, BLVRA, CCDC32, CDK5R1, CDS2, CEP78, DDX11, DDX50, DNAH5, DOC2A, DSTN, DTD2, DUS3L, ESYT3, LOXL2, MLF2, MTG2, NUP188, PKN3, PSMD11, QRICH2, RAD51, RAD52, RIOK1, RIOK2, RUNDC3B, SPAG7, TBX6, TNFAIP6, TOX4, TRIM5, YPEL3
Column: mmc1.docx-6-Gene_name_1

Genes (21): ABCC8, ACE, ADORA1, ANKK1, APOE, BCL2, BDNF, CACNA1A, COMT, DRD2, FCN2, HTR2A, IL1RN, NGB, NOS3, PARP1, PPP3CC, TGFB1, TNF, TP53, TRPM4
Column: mmc1.docx-7-Gene_name_a

Paper: PMC8927841
